Paper: PMC12447238
Gene lists read by software from the paper's tables and supplementary files (Rummagene). Names were converted to human gene symbols, whatever the organism studied; row order is not kept.

Column: MGG3-13-e70143.nxml-TABLE_1-Gene
Genes (10): PTEN, KCNQ1, DES, BRCA2, FBN1, TGFBR2, MYBPC3, MSH2, RYR1, APC

Column: MGG3-13-e70143-s001.docx-0-Gene_name; MGG3-13-e70143-s001.docx-0-Gene_stable_ID
Genes (81): ENG, DSG2, MYH11, SMAD4, APOB, PMS2, SDHB, MLH1, CACNA1S, MEN1, SDHAF2, CALM2, SDHD, TNNI3, TGFBR2, CASQ2, TMEM127, TRDN, HFE, CALM3, FBN1, TTN, SDHC, BTD, MYL2, PCSK9, GLA, TSC2, PALB2, HNF1A, LMNA, DES, GAA, NF2, MYBPC3, MUTYH, TGFBR1, RYR2, TTR, KCNQ1, RET, ATP7B, FLNC, ACTC1, PKP2, TMEM43, ACTA2, BAG3, TP53, TPM1, SCN5A, DSP, BRCA1, DSC2, TNNT2, CALM1, TNNC1, RYR1, KCNH2, LDLR, MSH6, MYH7, RB1, RBM20, BRCA2, MSH2, SMAD3, VHL, ACVRL1, MYL3, PRKAG2, OTC, RPE65, WT1, STK11, PTEN, BMPR1A, TSC1, APC, COL3A1, MAX

Column: MGG3-13-e70143-s001.docx-1-Gene
Genes (6): KCNQ1, DES, MSH2, MYBPC3, FBN1, RYR1
